Paper: PMC8849039
Gene lists read by software from the paper's tables and supplementary files (Rummagene). Names were converted to human gene symbols, whatever the organism studied; row order is not kept.

Column: 13000_2022_1206_MOESM2_ESM.docx-0-Gene
Caption: Targeted sequencing of 520 cancer related genes in seven patients (P0**1**)  Additional file 2: Supplemental Table 1. Genetic mutational profile of PEAC using a 520-gene OncoScreen Plus panel
Genes (54): APC ARAF BAP1 BRAF CBL CDH18 CSMD3 EGFR EP300 EPHA5 ERBB2 ERG FANCG FANCI FBXW7 FLT4 GNAS GRIN2A HDAC2 HGF HRAS ICOSLG IL7R INHBA IRS1 KEAP1 KRAS MAP2K1 MED12 MGA MPL MYC NKX2-1 PIK3CA PIK3CG PIK3R2 PMS1 PPP2R1A PTCH1 PTEN RAD52 RET RICTOR SDHA SETD2 SMARCA4 SNCAIP STK11 TERT TET2 TIPARP TOP2A TP53 ZNF217
